Paper: PMC2716563
Source: Rummagene, which extracts columns of genes from supplementary tables. Genes are given as human symbols even where the study used another organism, and not in the table's order.

Column: v1.xml-TABLE_1-Protein; v1.xml-TABLE_2-Protein
Genes (10): TPM4, PON2, CALD1, MICU1, RCN2, SYNPO, TPM2, FSCN1, POR, FLNB

Column: v1.xml-TABLE_3-Protein; v1.xml-TABLE_4-Protein
Genes (14): ATP5PO, BASP1, UQCRH, ATP5F1B, SLC25A5, NDUFA5, ATAD3A, MYO1B, SLC2A2, TOMM20, NUP42, ATP5PB, MYO1C, SLC25A6

Column: v1.xml-TABLE_5-Protein; v1.xml-TABLE_6-Protein
Genes (23): VAT1, AKR1B1, SSB, HADHA, PRDX6, SET, NASP, CCT3, ARL6IP5, SLC7A5, PARP1, SNU13, CPSF6, GLS, CNN3, PLOD1, ANXA1, COPE, P4HB, PPP4R3A, GDI2, ASPH, RNASET2
